Paper: PMC10879628
Gene lists read by software from the paper's tables and supplementary files (Rummagene). Names were converted to human gene symbols, whatever the organism studied; row order is not kept.

Column: ott-17-113.nxml-Table_2-Gene
Genes (12): VEGFA, CCL22, CCL16, CD68, CD163, CCL1, CCL18, CCL17, MRC1, CCL24, CCL13, IL10
